Paper: PMC4967341
Source: Rummagene, which extracts columns of genes from supplementary tables. Genes are given as human symbols even where the study used another organism, and not in the table's order.

Column: 13072_2016_79_MOESM13_ESM.docx-0-antigen
Genes (8): CCR5 CD14 CD22 CD5 CD68 CD81 PTPRC TFRC

Column: 13072_2016_79_MOESM8_ESM.xlsx-GREAT_target_genes-Unnamed_0
Genes (94): ACP5 ADCY8 ADIPOR2 AGO2 AICDA ANXA2 APBB2 APRT ARID5B ATF3 BAIAP2 BCOR CBL CCN4 CD300E CD83 CDKN2A CDKN2B CIRBP CLEC4E CTNNBIP1 CTSB DPYSL2 DTNBP1 DUSP1 DYNC1H1 ELMO1 FAM20C FGF21 FGR FOXB1 GLRX5 GNA13 GSN HDAC5 HMG20B HSP90AA1 IFI6 IFNGR1 IL1RN IL38 ITGB1BP1 ITGB2 JARID2 KLF11 KLF9 LGALS3 LIMK1 LMTK1 LRSAM1 MAD1L1 MAFF MAPK13 MERTK MPV17L NCS1 NHERF1 NNAT NUP50 PDGFA PID1 PIK3CB PPARG PRKAG2 PRKAR1B RAB14 RAPGEF1 RHEB RHOB RIPK1 RPS24 RTKN2 S100A11 SBNO2 SERPINF2 SGK1 SKAP2 SLC16A3 SMAD7 SNX10 SOCS4 SPIB SRC SYNE3 TBC1D14 TCF7L2 TNP1 TNRC6C UTRN VWF YRDC YWHAQ ZBTB7A ZFHX3
